Paper: PMC4791241
Source: Rummagene, which extracts columns of genes from supplementary tables. Genes are given as human symbols even where the study used another organism, and not in the table's order.

Column: oncotarget-06-43420.nxml--gene_symbol
Caption: proteins were identified upon culture in normoxic and hypoxic conditioned media, including aldose reductase (AKR**1**)  Proteins differentially secreted in media conditioned by 786-0VHL−- versus 786-0VHL+ cellsAKR1B1ALDH1A1B2M*CCT6ACFL1CTSDGSSMMP2SERPINE1*MnSOD2*TIMP2TPI1UBE2N*WDR1
Genes (10): AKR1B1, ALDH1A1, CCT6A, CFL1, CTSD, GSS, MMP2, TIMP2, TPI1, WDR1
